Paper: PMC9296798
Gene lists read by software from the paper's tables and supplementary files (Rummagene). Names were converted to human gene symbols, whatever the organism studied; row order is not kept.

Column: ANEC-27-e12951.nxml--Gene
Caption: HCN2 and HCN4 in GenBank. The primers were designed by premier 5.0 software (Table **1**)  The primers in this studyCACNA1HKCNJ11Kcnj2Kcnq1Kcnh2KCND2TGFB1MMP2FN1Col3a1Col1a1GAPDH
Genes (7): CACNA1H FN1 GAPDH KCND2 KCNJ11 MMP2 TGFB1
